Paper: PMC8913068
Gene lists read by software from the paper's tables and supplementary files (Rummagene). Names were converted to human gene symbols, whatever the organism studied; row order is not kept.

Column: ECAM2022-7825272.nxml--Gene
Caption: the risk of breast cancer metastasis was indicated by confidence interval and p value. (**Table 3**)  BC patient's overall survival and p value for top 10 regulatory genes in GSE70951BUB1NCAPGCHEK1RACGAP1SHCBP1SDC1CDC7DEPDC1TYMSFN1
Genes (10): BUB1, CDC7, CHEK1, DEPDC1, FN1, NCAPG, RACGAP1, SDC1, SHCBP1, TYMS
